Paper: PMC12013937
Source: Rummagene, which extracts columns of genes from supplementary tables. Genes are given as human symbols even where the study used another organism, and not in the table's order.

Column: ppat.1012697.s003.docx-0-Gene
Genes (312): SDK1, TMPRSS11F, GLIPR2, P2RY1, MBOAT2, BMP7, LPAR6, ATF5, C8orf89, CD86, TCEAL3, HBEGF, SYTL4, GDA, ASPG, CAPN14, C3, ECM2, MYZAP, GABRP, CD164L2, SERPINA5, PPM1K, AGR2, BCO2, ADGRL2, TAGLN, CA2, TGM1, RASSF5, NNMT, IL1B, BNIPL, ZNF488, KAZALD1, SPRR1B, DSC1, CYP1B1, TEX19, KRT6B, GCNT3, THY1, KHDC1L, ACER1, ANKRD35, ANPEP, TMEM45A, WFDC2, IGFBP4, TMPRSS4, CSTA, PI3, CCNA1, TM7SF2, CARD18, NCF2, KRT77, DEGS2, FBP1, B4GALT1, KLK11, SLC40A1, FGF2, N4BP3, SLC39A2, MCTP1, GRHL1, ALDH1A3, ROR1, SERPINB4, EMP3, FILIP1L, MAL, SUSD4, PMEPA1, CALB1, CPM, DRD2, C5orf46, S100A7, FN1, ADAMTS15, SERPINB7, CYP4F12, PRR5L, NOD2, GCOM1, S100A8, NDRG2, IGFBP7, ALOX5AP, HPGD, MMP2, HOXC10, PKIB, GLP2R, SYTL5, SLC27A2, SPRR1A, LPIN1, AQP5, SNX31, PGLYRP4, MPP7, ALDH5A1, SLC7A11, SULT1E1, HEG1, SERPINB12, SDR16C5, POF1B, CRNN, DAPL1, MYL7, KRT81, S100A9, ANKRD52, CYP1A1, ALDH3B2, FGG, ACP3, MYRF, FLVCR2, ADAM19, ALDH3A1, CHI3L1, GALNT12, ALDH1L2, CCL28, S100P, PTPN22, MAB21L4, MYH14, HRNR, RNF128, KRT8, CDH2, MARCKSL1, ANKRD22, SMOC1, CREG2, ADGRF1, SLC16A7, FOXA1, UPK1A, TMPRSS13, CWH43, NGFR, EREG, CYP2C18, KRT16, PLA2G4E, KRT10, MSMB, TMPRSS11D, SPRR3, SLC38A7, MX2, SULT2B1, CHAC1, KRT1, PTPRH, DHRS9, NWD1, RAB27B, BLNK, ADTRP, RAET1E, MAPK4, MEOX1, SLC44A5, PLA2G4D, GRAMD1C, KRT2, WFDC12, KRT78, FLG, IL36RN, FAIM2, SERPINB13, SH2D1B, COL8A1, KYNU, TGM2, CYP3A5, SLC7A7, ABCA12, TMPRSS11A, SERPINB11, PLSCR4, PIR, SBSN, FAM3D, IL1A, XKRX, CD36, SCEL, GDPD5, SLURP1, OAS1, FABP5, RNF224, RUNX1, KRT75, CEACAM5, RAET1L, CTH, IGFL2, IL7R, PTPRB, KDR, CDH16, LIPK, TMEM158, FAT4, SERPINB3, ATP6V0A4, SAMD4A, ST6GALNAC1, SPTSSB, POLR2J3, TNC, ANKRD1, DSG1, SPINK5, GBP6, LIPN, CYP4F3, PGLYRP3, VWF, TTC39A, GPR78, HMGCS2, ALPP, BCAS1, HINT3, RNF222, PXDN, S100A12, HMOX1, USH1G, ADH7, WNT2B, SLC6A14, EXOC6, MYADM, RPTN, ABCC2, ENDOU, ALOX15B, COL4A1, MYL9, GCNT1, MAP3K8, LHFPL6, FLG2, KRT4, HAL, GLTP, DEFB1, IFITM3, LCN2, ACSL5, ZNF618, SPAG17, LIPM, KLK12, FUCA1, GPX2, STX19, LBH, MUC15, TOX2, PADI1, AQP3, CLCA4, PTMS, CAPNS2, ACOX2, SDC3, ARG1, ENC1, MGP, PBX1, PTGER2, CEACAM6, ATP10B, PLA2G4F, THBS1, RDH12, SACK1C, KRTDAP, CSF1, ABLIM3, SIPA1L2, ITGB7, VSIG10L, SLCO2A1, SPINK7, TTC9, GSTA4, TET1, HOXC13, FABP4, L1CAM, ZFHX3, CPED1, KRT79, SELENOP, GPLD1, VTCN1, NMNAT3

Column: ppat.1012697.s004.docx-0-Gene
Genes (892): PI4K2B, ZNF184, RNF8, FANCD2, MMS19, DERL2, CPNE7, TRIM29, ZFAND6, CA12, PRDM15, MUC15, ZNF691, PTPRZ1, ZNF462, THOC2, PHKB, ZNF266, SKI, PRSS27, MXD4, CCDC120, ZNF12, DECR1, PRKRA, ARAP3, HACL1, AFMID, FANCI, FECH, SLC12A9, DUOXA1, ZNF639, TACC3, PDZK1, SRSF6, CMSS1, MAB21L4, ZNF7, ZBED11, ADD3, DMAP1, PTPRE, PPIL2, MAP2, KRTDAP, AK2, FAM219A, NBR1, NDUFB9, ANKRD35, GABPB1, AKR1E2, MAGOHB, CFAP251, RC3H2, SUN1, B3GALNT2, HMGN1, TMEM62, EPB41, TBL1XR1, ILKAP, STARD4, CCBE1, MORF4L1, SETD9, MOV10, SCYL3, DCAF16, SNX14, MATR3, ARHGAP10, CRYBG2, CNOT8, FAM185A, CKAP2, RACGAP1, HTATIP2, TRIO, CDK5RAP2, MPRIP, UBE3A, CDK10, UBA3, BCAS2, PPP4C, RBM41, IQGAP3, GPHRB, MAN2C1, ARL6IP4, ARAP1, VRK2, IFT57, APEH, HINFP, CTSC, CRYAB, FBH1, ODF2, TMEM138, NOP58, ACSL5, TERF1, MCM3, RANBP1, RAD17, OPLAH, POMGNT1, CDK5RAP1, EIF4A2, TCP11L2, LRFN4, FLG, MAPK8, MACC1, LCORL, CLDN12, KLK10, PIKFYVE, GSTP1, NFYA, FBXL2, SNRPN, ERCC3, DSG3, SLC22A15, NISCH, FANCA, SRD5A3, MED24, BPNT1, RDH11, OSMR, GMIP, KRT8, LAMA3, MTERF4, NUDT12, PRKAB1, ZWILCH, LBR, NQO1, WDR20, CHD1L, NNT, POLD4, LAMTOR3, MAPK10, TGDS, SLC25A36, DDB2, PGLYRP4, NUP107, PAM, GRAMD2A, FADS3, KLK12, AP3D1, RIPOR2, FAHD2A, ENY2, ATP6V1D, ATOSB, LPIN3, POLQ, CMTM4, NBEAL2, ARSJ, P4HA1, CORO6, PDIA4, NPRL2, ZBED5, FDPS, KRI1, FBXO38, HERC1, NUP98, KDM5D, FAM135A, ZNF557, SNRK, PBRM1, WASHC4, MTRR, SUGP2, RPF2, NFRKB, POT1, KIFAP3, ZNF532, GPATCH8, LUC7L, TEAD2, TMCO4, CSNK1E, HOOK2, GMPR2, BLNK, DCTN5, PPIH, LARP1, SMCHD1, TNNT1, MGA, CCNL1, AVL9, PLEKHF1, DCBLD1, SEMA4F, SF3A3, PARP8, METTL25B, U2AF1L4, RGS10, CHCHD7, GPN3, KIFC3, CBS, ARTN, FAP, ZNF561, PSME4, EXTL3, SNX12, ATP2C1, SRRD, BIRC2, DPH5, ACIN1, ZFP90, FBXW7, RFC5, IFTAP, AGAP3, SREBF1, LRBA, LCMT1, NBPF26, SEC23A, EIF4G2, TALDO1, NAPA, PPIP5K1, SMC2, NAP1L4, ZNF214, ZNF121, G2E3, CYLD, ZFP64, FAM120A, RIC8B, ZNF236, SCMH1, IFT80, SULT1E1, FUZ, RARS2, MRPL24, RPL38, STARD5, MED17, INTS2, RUFY1, NPHP3, SLC19A1, TWNK, TCAF1, PC, NUDT9, TRMU, ZNF613, NLRC5, ITGA6, DNAAF10, BECN1, MON1B, TMEM107, IFT81, ALKBH3, TBK1, LGALS7B, DDB1, FIBP, MIGA2, FHL2, SLC39A2, PTAR1, SMC4, SLC25A29, ZNF35, PDLIM2, DMKN, TXNL4A, MLLT1, BRCA1, MOCS2, PGS1, ATP9B, TUBGCP4, ENOPH1, TCEAL9, FKBP7, TMEM131L, RNF41, ZNF146, USP47, ZDHHC13, GPALPP1, DNAJC7, MALT1, TM2D1, MARK2, WARS1, TBL2, UCK2, CGRRF1, WBP2, IRX2, IMMP1L, ZUP1, DENND2C, ZC3H11A, TP73, ATP13A2, EXD2, SHPRH, ASAH2B, SGK3, MAD2L1, FBXO22, POMT2, CSNK2A1, UBE2D3, CPSF2, ZMAT3, PLAA, PACRGL, CYP2U1, TSEN15, ANXA2, UTRN, GTF2I, ARRDC1, BRD3, CTNNA1, NSUN6, NIT2, ODR4, PGAP2, MRPL52, NSD2, GUSB, FKTN, FRMD4B, CENPV, MGRN1, STAMBP, ARIH2, RBM10, MAX, ZNF500, CCDC77, KRT13, AP3S2, CSDE1, PHF3, LRRC42, IMPDH1, TRIM5, PRPF39, EI24, FAM111A, KCTD20, RPL22L1, PRELID3B, VEGFB, USP28, UBE3D, NCOR1, SCARB1, CLEC2D, CNOT6L, IL17RE, RUNDC3A, PRMT2, SEC11A, PIF1, PDCD10, ZNF263, ABHD18, TREX2, P2RX4, SAT1, THBS2, ZNF75D, SNX25, KHDRBS1, HAGH, CMC1, MBD1, TEFM, CARD8, PLSCR1, KIF23, NUDT2, CLK1, CTNND1, HNRNPH1, EEF1AKMT2, MAGI1, KRIT1, TMEM134, DSN1, ARMC6, ZNF620, KCNK7, GANC, DDIAS, KANSL2, BSG, ZDHHC17, ACTR1B, RNPC3, LMNB2, AP4E1, CASP8, NFYC, KLK13, TTLL5, PARK7, SERPINA5, CIC, SLTM, CAMTA1, NTAQ1, KXD1, TXNRD1, PLRG1, TRNAU1AP, HTATSF1, ACADVL, N4BP2, JADE2, CENPK, TRMT10A, MPZL1, MATN2, LARP4, DGKD, SCNN1A, DENND2B, KANK4, PRR15L, SHARPIN, ZC3H7B, SETD5, TMTC3, SNUPN, STX2, NDC1, FAM111B, DGKA, KRT5, TRA2A, CDH16, PLEC, LRATD2, PRKDC, PHC3, STARD10, ZSCAN20, MRPL22, CDC42SE2, TMPO, SMIM22, MPV17, POMK, FBXL12, EIF2A, NEMF, PRSS23, CLASP2, ITFG2, NCBP3, COMMD3, FAM114A2, CAST, UBR5, NCKAP5L, TSPAN17, PDPR, PRUNE1, ELMOD3, TIA1, TANGO2, SLC29A1, ZDHHC20, ZNF451, TRAPPC10, ZNF207, GON7, MAPKAP1, SLC38A9, RPS27A, SUPT7L, SMUG1, CNN2, PIGW, ANK3, ARHGAP11A, DDIT4, ADHFE1, MYL7, TTC13, HELZ, BAZ2B, EIF3E, BCCIP, TMEM164, HNRNPDL, B3GNT9, TRIP12, ZNF860, RAB28, TXLNA, TENM2, PTPRF, AP1G2, AP3S1, TCFL5, TRIQK, RAD51D, ZDHHC6, DUSP22, HAGHL, EIF3B, RHOT2, TDG, CLNS1A, PPIE, RHBDD3, MINDY3, SLC27A2, VPS54, CDC42SE1, SLC35F6, SP100, JKAMP, PCNP, CTNNAL1, SS18, UBAC2, TXN, TOP2B, DNPEP, CEP44, QKI, NAT9, CTSL, SLC71A2, ZNF283, MCM10, SVBP, SPDL1, SSBP2, ZNF84, SRPX2, EEF2KMT, UCHL5, TC2N, PRMT1, RPAIN, ELL2, STYXL1, CHAF1A, FEZ2, OSBPL3, PATZ1, THRAP3, EIF2B4, PPDPF, PSPC1, TIMMDC1, PMS2, NME6, ACACA, ZKSCAN8, AGTRAP, FGF1, SLC11A2, CAMK2D, CIRBP, NDUFAF2, SAFB, ELAC2, TP53I3, KCTD3, TNFSF10, ZNF638, COA1, DDX49, LTAP1, FUBP1, NT5C3A, ATRX, CRNN, ROBO1, S100A2, ESCO1, SYCP2, CDK2AP1, PPP6R3, STRN3, FXYD3, SCEL, AQP5, USP8, PHTF2, OAT, POMT1, ZC2HC1A, SLC37A3, CHD7, TUSC3, RANBP3, PTTG1IP, CINP, STIL, KIF18B, DPY19L4, EIF4G1, CEP290, SDR39U1, RIOK3, MYO9B, ACSL1, CEP164, ZNF2, CUTC, DHRS4, RDH16, SOX13, FBXO7, FAM53C, OSBPL1A, TSC1, MTMR6, AAMDC, RMDN1, TMEM63A, TENT2, MCM4, DEXI, PNPLA4, RIN2, KLHL24, SERPINF1, PAICS, RNH1, USP54, STK38L, GALNT12, TUG1, COQ8B, PPME1, CSE1L, ANXA3, CAPN10, RPL7L1, LIMA1, HPS4, PAFAH1B3, ZNF33A, ZNHIT1, CYP1A1, SPICE1, LCOR, IDH3A, ABCC10, SEC62, BAIAP2, TIAL1, STAM, ARID1A, CNTNAP3, RPLP2, ANAPC4, IFT25, GPSM2, STAG2, SLC26A2, GLYR1, TCF25, PCBP2, LAMB3, TP53AIP1, WWP2, STAT3, MST1R, PNO1, ALG5, TTC3, LYPLA1, PMEPA1, ELK3, GALE, NAV2, ACAA1, MINDY1, TAF2, MCFD2, CD99L2, GLYCTK, MTX2, SERPINB13, PPP2R1B, BLOC1S6, NKIRAS2, RHOT1, USP31, SRRM1, GABRP, TMEM267, ZYG11A, GSTO2, HMGA1, TRRAP, DHX30, ZNG1A, SLC68A1, RAC3, PFDN5, MPDU1, ARK2N, ANXA8, TSLIG1, OSBPL9, SYPL1, NFE2L1, USP14, UBXN1, LZIC, TMEM175, LTBP4, BZW2, P4HA2, POLL, PRXL2A, FNIP1, NDUFS1, JUP, PTGES2, TRAPPC2L, PIGG, LSR, FAM133B, DCAF11, CDK18, AP1G1, SNRPG, SART1, ZNF76, PPP4R2, FBXO25, LIX1L, APEX1, BCS1L, COL7A1, HNRNPC, SLC39A9, HSPBP1, AIRIM, KLF6, PTPN3, COPE, SLC38A7, SMARCC2, SLC35D4, DALRD3, PORCN, MBNL1, TMEM161B, RPS14, USO1, MSTO1, ZNF81, CSNK1G3, CDC25C, ENC1, ZBTB24, OGFOD2, ATXN7L3, IL18, KCNJ15, OCEL1, PRKRIP1, OCIAD1, KLK11, DNTTIP1, MAP3K7, GFM1, PSMA4, MVP, CNTROB, ANKRD11, NBPF8, CYB561, OXR1, KIF2C, BLVRB, METTL23, GOLGA1, GRHL1, SEC22C, PRPF40B, AKR1A1, ZNF3, SEPTIN2, NASP, HNRNPR, MTFR1L, SETDB2, TAF12, MARCHF7, ALG10B, NEIL1, PSRC1, RHBDD1, PSMD3, DRAM2, ALAS1, MARCHF5, TFB1M, METTL1, BLVRA, ETHE1, JMY, ZBTB38, RECQL, DAG1, AAAS, SLC35A3, BIRC5, RNPEP, SLC35B1, ABCG1, UBR3, NPEPPS, FANK1, ARRDC3, MOGS, ACAD10, SH3GLB2, OSBPL8, KREMEN2, COPB1, TCERG1, ZNF428, SDHB, ERI3, ATPSCKMT, CHEK1, SMIM19, TRIM38, WDR75, ASAP1, TLK2, UBQLN1, IP6K2, HP1BP3, PDE6D, RAB11FIP2, TPM1, YME1L1, SP110, USP19, TBC1D5, ARMCX6, PLEK2, IP6K3, GBF1, ISG20L2, CKAP2L, ZC3H4, HOMER2, ZC3H18, ANO10, MED8
